Gene lists read by software from the paper's tables and supplementary files (Rummagene). Names were converted to human gene symbols, whatever the organism studied; row order is not kept.

Genes (13): ANK2 APOE BCO1 CX3CR1 DSC2 GPR101 JAK2 MLH3 NEBL SCN9A SPINK1 TMEM43 TNNC1
Column: dew142.nxml--Gene
Caption: WES was performed on six female carriers of hemizygous deletions (Tables III and I**V**)  Secondary findings identified by whole-exome sequencing in six premature ovarian failure (POF) patientsSCN9ATMEM43SPINK1NEBLMLH3DSC2GPR101CX3CR1JAK2TNNC1ANK2APOEBCO1

Paper: PMC4974666
